Paper: PMC8063731
Source: Rummagene, which extracts columns of genes from supplementary tables. Genes are given as human symbols even where the study used another organism, and not in the table's order.

Column: main.nxml--Group
Caption: Fifty-five women participated in the eight FGDs (**Table 1**)  Characteristics of participants in 8 focus group discussions (FGDs) and 1 client journey mapping workshop (CJMW)FGD1FGD2FGD3FGD4FGD5FGD6FGD7FGD8CJMW
Genes (6): FGD1, FGD2, FGD3, FGD4, FGD5, FGD6
